Source: Rummagene, which extracts columns of genes from supplementary tables. Genes are given as human symbols even where the study used another organism, and not in the table's order.

Genes (182): MAK16, PDIA5, RIBC2, REEP1, SPATA17, MCM2, SCN3B, KLHL1, MIS18BP1, KIF18A, ULK2, CEP55, CDC42EP3, DDB2, DEPDC1, AEN, CDCA4, LSM5, PARP4, ERI1, TEX15, JUP, UHRF1, ENY2, PRDX4, FRMD3, CENPQ, MRPS22, UQCRQ, DPYD, BMPER, ITGB3BP, CAMKK1, H4C4, GDPD5, CALU, HMGB2, POLE3, EXOSC9, TRAIP, CDCA5, CEP135, SDHAF3, RIDA, ZNF235, ACAN, ZNF367, ZNF227, P3H1, SOX6, FN1, CTHRC1, CXCL8, DNAJC2, ISG20L2, C11orf87, PHLDB1, CACNA1C, BRCA2, PRICKLE4, RGS3, NTS, NOX4, SHQ1, CDCA2, CRIP1, LRR1, ANLN, CLSPN, UNC5D, PTGIS, CCNA1, CDH9, LRRTM4, KIF5A, PTP4A3, KRT18, BUD31, ADAMTS2, MAPK13, SF3B6, SPCS3, PLK4, ADIPOQ, ATAD2, CYC1, CENPO, RPS15A, POSTN, PRIM2, DIRAS3, ALG13, PCDH10, CKS2, SIRAL2, MORN2, LRRTM3, COX8A, ODC1, LSM2, HMMR, OR52E8, HS6ST3, SLC39A14, NOL10, HSPA6, H2AC12, TPMT, BRIX1, MLF1, UTP3, BRMS1, PGM2L1, GPX7, CDK2, MNS1, H3C10, MGMT, WWC1, SACK1D, GMNN, H2AZ1, RGMB, G0S2, ZNF530, MRPL47, PBK, SLC8A1, E2F1, SEC24D, KPNA2, SLC39A2, PDE11A, POLR3D, NAA10, RHBDL3, FEN1, HILPDA, NXT2, SPON1, ADRB2, CCNA2, SNRPD2, ANKS6, KIF26A, CENPP, E2F3, GDF15, MCM4, SERP1, NUDT1, DPH2, LRRC59, STRA6, H2AC15, TOPBP1, DBF4, KIF20A, DSN1, LOX, DCAF13, STARD5, RAD54L, NTRK1, NDC1, IQGAP3, POC1A, TRMT6, TACC3, AEBP1, DEPDC4, FANCB, SMC4, GADD45G, NDE1, IL1RAPL1, CHRNE, BTBD3, GINS2, PPP1R15B, LZTFL1, CTNND2
Column: 1755-8794-4-35-S3.XLS-St_1-_vs_4-_Expression-Unnamed_2
Caption: genes with different gene-level signals of two tumor groups. SAM analysis resulted in 185, 2**3**  Additional file 3Candidate genes with whole gene expression changes among stage 1-, 4-, and 4+ tumors detected by HuEx exon array study (FDR < 0.05)  Click here for file

Genes (2259): ETV6, SLC16A12, HACD1, CAMKV, TAGAP, FBXO17, SLC12A1, STC2, ZDHHC2, SPATA17, DYNLT3, TLR4, FAIM2, KIFC2, TH, STOM, CEP44, RIMS3, VAV1, PPFIBP2, HMGB3, CBX7, ABLIM3, FBLN7, ABHD13, CAVIN1, LAMB2, DLGAP2, SLCO4A1, PMP22, FABP7, CENPM, INTS7, CBS, SLC44A5, TRIM56, PPAT, FGL2, CHRNE, HS3ST5, PACRG, PLEKHH2, SHISA4, ASPN, CPEB4, CD9, LILRB4, CDT1, TRPV2, AFAP1L2, OSMR, WSB1, LPXN, BTBD2, RORA, HLA-DRA, THRAP3, SELENOP, AMPH, PVR, LRRC8D, RIPK3, ABCA5, CHST9, PHLPP1, NCALD, IPO4, TGIF2, HOMER1, MSRB3, CHRNA5, TRIM62, ATIC, AMIGO2, FBLN5, HNRNPAB, CYBB, NSG2, RUNDC3B, SHTN1, ANXA4, IL18R1, STAB1, RAB8B, HLA-DMB, ECM2, ABLIM1, TMEM107, GADD45G, DPYSL3, SYNM, QSOX2, PCDH17, DST, THOC6, SLC8B1, DOCK4, CCL2, FREM1, MTHFD2, HNMT, POLE3, FLACC1, ALDH18A1, WIPF1, DGAT2, IRAK4, SGK3, ZBTB16, EGLN3, PLEKHF2, CEACAM19, SHC3, APLNR, NOL6, DOCK2, CD48, CLEC7A, EREG, GATAD2A, ATXN1, LRR1, EMP3, LCK, SOX6, CCND1, RGS4, ORMDL3, KCNH3, KLRC1, MMP9, KMO, IL7, BIRC3, LBR, RAB6B, CALY, FOXO1, NES, NMRAL1, CADM3, SFXN2, PLA2R1, CCDC148, ANXA2, ARHGDIB, TCIM, PPRC1, AMER1, STK17A, ERRFI1, CORO2B, TUBA4A, CATSPERT, DLX5, RPH3A, SH3GLB2, ABCA8, AMPD3, LDOC1, POSTN, UPB1, RNF11, TEX10, LYZ, CTSK, GNB1, ABCC4, PCDHB1, LY6E, LMO1, CDCA7, PLEK2, OPTN, TSPAN12, TAL2, HLA-B, PTPRF, ABCC1, SLCO2B1, ZDHHC18, TEX15, NID1, SAAL1, ZHX2, SLC29A2, BRIP1, MEF2C, MAGEE2, CYB5R2, RCAN1, LSMEM1, FOXN4, CBLN1, H1-3, PFKFB2, SLC7A8, LHFPL2, LAPTM5, STX12, CYTH1, CCDC92, CD44, MPZL2, EXOSC2, ENPP2, AMMECR1, LDHB, TCEA3, SYCP2, CFAP263, NHERF1, ZNF641, MEX3B, ERBB4, TMC8, ECI2, CAMTA1, PAICS, SLC19A3, SORBS3, LRP1B, SGK1, ZSWIM8, ELOVL2, IL13RA1, MTMR10, FJX1, NAP1L2, DSC2, ATP6V0B, CD96, STAT1, BCL11A, LTBP4, GPR63, FBXO36, DIPK1B, SPTLC3, CLSTN2, CD2, PGM2L1, ATP1A2, TPM1, TTLL12, HJURP, SCD, HECW1, NEGR1, CHN2, ADSS1, RRAGC, DACH1, SDC2, MR1, NCEH1, LIN28B, PSME2, POLR1A, IGSF6, APOL3, CLTCL1, PSAT1, UTP20, H3C6, CHRNA3, CCNA1, LPCAT2, NCF2, SLITRK4, TTF2, TAP1, TXLNA, LYST, AGPAT5, CFAP46, TNFSF10, ARHGAP22, ATOSB, CCL19, MBNL2, CALHM5, DIPK2A, DAAM2, PARP12, TPRG1L, SYT2, POP1, IER3, ZFAND3, ECEL1, STK32A, FAXDC2, MBOAT1, HS6ST3, DNAJC28, SLC31A2, MPST, SUSD6, CASP8, CLEC14A, FGL1, CYB5R1, OLFML2A, CMBL, LPP, LRRC23, TTC39B, EFNB3, GPR176, AIF1, SLC1A3, AQP4, TOM1L2, GIMAP4, POF1B, H1-10, TTLL4, FLII, RAP1GAP2, CRIP2, ARHGEF3, GRB14, DHODH, RBM48, ELAVL3, MAP10, POLD1, DSEL, CD37, SCGN, UNC13D, CHAF1B, PREX1, GPR65, ADGRL2, PLAAT4, CD53, SLFN13, SMO, GABRP, ALPK1, ANXA5, PLA2G2D, RRAS, ELL2, RAET1L, PAX5, MCCC2, PPP1R1A, FRZB, STARD8, GDF15, PCDH20, STMN4, SCN2A, TONSL, SHANK1, MMP14, TAS2R3, FN1, MICALL2, CSF2RB, PSMB9, RUVBL1, HABP4, LACC1, SYT17, MTA1, PDSS1, PTBP1, WBP4, EFCAB5, EMCN, RIGI, BUB1B, RHOB, ZNF800, STAT3, HPCAL4, SVBP, TAMM41, GNG12, TMCC3, ANKFN1, CARD6, AK7, TUBA3C, ITGBL1, MTHFD2L, RSRP1, LTBP1, H2AC25, TNNI3K, PCED1B, LAMB4, DNAI7, TMEM131L, PSMB8, MAL, ZNF169, KIF13A, CACHD1, TMX4, SPIC, SLC9A9, AOAH, ANO4, PLPP3, GINS1, PDK1, CCDC126, ATP13A4, PDZD7, POLR3GL, GPBP1L1, CASP7, TGFBR3, FPR3, KCNAB2, STMN1, ITPRIPL1, B3GNT5, DDC, METAP1D, MCF2L, SLC19A2, FBXL3, KLF9, AHI1, TOM1, CYFIP1, COP1, ATG101, HAP1, RHBDD2, EPB41L4A, RRP9, INPP4B, KEAP1, OR51L1, BBS9, TRIM38, CTSB, PTN, GNL3, MS4A4A, SHOC2, ANKRD22, DNALI1, CDH13, TLR2, AP1G2, HEYL, MOXD1, CFAP251, ARHGAP18, PTGER4, SLAMF7, RGS5, ZNF536, CAMKK2, CLEC2B, NHLH2, KCNMB4, MCM6, COL12A1, SLC25A37, ANKS6, HMCN1, SCN9A, ORC6, SAT1, DHX58, ALPK3, SLITRK2, DLC1, RNASEL, KMT2A, CEP72, NPHP1, IL13RA2, LRP5, SUV39H2, RNF213, SPAG6, NCAPD3, IRX5, ATP10A, CGREF1, ARHGAP30, TFAP2B, TIPARP, H4C7, LAPTM4B, TRIM54, ITPKB, LACTB, NARS2, ITSN2, NBR1, B4GALNT3, TMEM130, ANKRD12, KIF13B, PM20D1, GBP5, FOSB, PSD2, EDNRA, XRCC3, UST, EPHA5, SANBR, ANKRD16, WSCD1, OR2AK2, OSCP1, CPT1A, TAGLN, CSRP1, UPP1, KIAA0513, ADAMTS19, PRKN, DRC11, ZDHHC22, VSTM2L, COL10A1, TXNIP, OLFML1, FLI1, SLC4A7, GAP43, BZW2, DNAJC5G, ASPA, FANCA, CYB561, PLK4, ZCCHC17, TNC, CNP, NTRK1, PTPRZ1, ZNF695, PDZRN3, DUSP22, TLR6, PTP4A2, HOXC9, AMD1, PITPNM1, ARHGEF26, DGKA, CACNA2D3, ST6GAL2, CREG2, C1S, MYCBPAP, PPP1R17, MCM2, SERPINB6, MFGE8, TMEM100, KLHL36, PIP5K1B, LARS2, ADAMTSL3, ZNF436, CACNG2, CD3G, LCP2, TGFB1, CTSO, STAT6, CKS2, NALCN, B3GNT4, SPOCK2, FMNL1, ZKSCAN7, PLXNC1, BUB1, PLEK, OR9A4, ANO5, ECHDC3, EVI2B, CD59, SLC18A1, RBM47, SLC22A4, ST6GALNAC2, SYT9, PIK3CD, SLC6A2, DSCC1, TRIM36, MYO1D, KIF11, ACOT12, EPHB6, SLFN11, HTR1E, SNIP1, HENMT1, JAZF1, TRAF1, GEM, HTATIP2, FUCA1, VSTM4, PDE1A, ANXA11, SYT5, YEATS4, CPEB2, MAP3K5, ARMC2, ZNF502, RAB3C, CHRNB4, KYNU, PRB4, HIVEP1, RUBCNL, SORCS1, VIM, MS4A6A, KCNH5, NOA1, ZRANB3, DMTN, CACNG4, PARP14, SEMA3D, DEPDC1B, GIPC2, EFCAB6, BOK, ECSIT, POLE2, CD74, GAB3, DDX43, SCARA3, CD69, UHRF1, GREB1L, AK5, DAZAP1, NOTCH3, NLGN1, BCAT1, PRPH2, ANAPC1, GRIN2A, KLHDC8B, RADX, INPP5D, STX8, PRICKLE2, FOXR2, RASSF4, ZFP82, DOCK8, HLA-DMA, FAM216A, PDGFC, HCLS1, DOCK6, ENTPD1, IL16, KRI1, ZFHX3, RFC4, PTGR2, COL1A2, BAZ1A, RALYL, SFXN3, FXYD5, GAL3ST1, RAB15, ADGRB1, SLC38A11, ZNF483, NDUFB3, UBE2C, CD109, TANGO2, IRS2, PDE5A, SLC2A14, DNAAF11, SULF2, CLMP, GPC4, SLCO3A1, HPDL, LRRC32, HYCC1, MYO7A, HID1, PINK1, BIN2, DHRS1, CALN1, BMAL1, COL6A3, DHRS12, PDE11A, CA13, TFEC, CD163, COX7A1, CENPE, KPNA6, PNPLA8, NLRP3, JPH1, NR4A3, OR52I2, GDAP1L1, MLIP, TRIM28, RFX2, GGT5, PUS7, PIK3IP1, CYP27A1, IL1RAP, AGO4, VAT1, PRKCB, GPR135, ALDH1B1, TTLL1, BST2, KIF15, CDC42EP4, MUC15, HELZ2, PTPRH, PLA2G4A, SEMA3E, PER1, SMAP2, KCNC4, SYT13, RASSF5, VPS13D, IQGAP1, CCNB1, CHEK2, LAMA2, FARSB, TNFAIP8, KCNG1, IGSF1, SEMA5B, TEK, PARP9, LAIR1, CHODL, CABCOCO1, PTH1R, HSD17B3, PKIB, DTD2, LY96, B4GALNT4, HHIP, CLN6, CCN2, LRIF1, TMA16, S100PBP, TICRR, CLNS1A, FANK1, EMP2, ZNF214, SF3A2, ALS2CL, LRRC34, APH1B, ZFP36, FHDC1, VN1R1, TDRD7, SCFD2, TMEM255A, CLEC9A, B2M, B3GALNT2, SLC37A4, NUDT11, TAFA5, UROD, TIGD2, GAL, LGALS8, LHFPL6, ZBTB20, JADE2, GABRA5, LRRN1, H2AX, LCP1, TBL1X, NFKBIZ, IFRD2, LPCAT3, ITGB2, ARMC6, AASS, GPR160, TAGLN2, APOL6, XYLB, RFTN2, VPS13C, TASL, PES1, BOP1, ST6GAL1, PATZ1, DUSP6, ZNF586, CYSTM1, CFLAR, NAV2, RAB3B, MCM5, ABCE1, DCAF4, CLCN6, BCL6, OR2B3, BST1, H2AC21, ABCB4, DSG2, WNK2, HMGCL, TP53INP2, CCDC138, FGF2, SCN7A, ME1, RPH3AL, MLKL, RPS15A, PLP1, CD58, CCDC102B, WWTR1, TMOD1, NLRP1, MPDZ, KCNS3, ADAMDEC1, FOXRED2, HLA-DPB1, CD80, TMBIM1, MAN1C1, IL6R, CENPU, S100B, RPS11, NFKBIA, FBXO42, CHD1L, GRM7, RSL1D1, PRDX4, DRD2, VCAM1, TNFAIP6, SFRP1, DNER, ABCA10, RCAN2, SLC17A5, ITGAM, STK31, CPLX1, RRP1B, SLC9B2, ENTPD3, SOX5, GNAI1, TNFAIP3, DUSP10, TMEM71, DIMT1, BGN, FGD6, GPR162, SLC24A2, RASSF8, SLC35D2, ERCC2, IFI6, IRF9, CASP10, BLCAP, SEMA3G, DIRAS3, FILIP1L, LRRC4C, TSC22D3, ZEB2, TNR, MAP3K3, SSBP2, BAIAP3, DENND2D, QPCT, SOX11, FGD3, RABGEF1, PLA2G7, GART, LGSN, HES1, DCN, TRNAU1AP, TFAP2A, VPS50, TP53INP1, LRRN3, USH2A, PLEKHG5, GPT2, OLFM2, DCBLD1, SNX5, AFG2B, KIFAP3, PDK2, CD38, ITGA3, SYT6, PTGS2, RAPGEF5, ARHGEF10L, TP53, PHYHIP, SYNJ2, FGR, RND3, CAPG, DDR2, CDH19, CDH24, HOXD10, SV2B, HOXD4, GTF3C2, ACP2, LDLRAD4, APEX1, SDK1, ABCA1, KCNJ5, LMNB2, SLC1A5, MYO5C, GPM6B, CD82, OSBPL9, MCF2L2, MRPS30, EIF3E, GLRA2, SCPEP1, CCDC69, PRELP, WIPI1, NCAPG, MIS18A, SAMSN1, AKAP11, EPB41L2, DUSP3, H4C16, CPQ, MYBL2, ABCB1, SOCS3, CADPS, MRAP2, ADGRV1, PXDNL, MPP3, ELMO1, ITPR3, CFAP69, RHOBTB3, SLC18B1, TAP2, CREB3L4, ALKBH2, SLC12A5, JUNB, ARHGEF6, E2F1, GLT8D2, GREM1, PROK2, SLA2, PCGF3, DCUN1D5, TSLIG1, RIOX1, DHRS3, DCTPP1, CLMN, SLC31A1, CACNG3, JAML, ADA2, MYH9, DMGDH, TMEM200A, SETMAR, TSPAN8, NQO2, AGBL4, TM4SF18, GNB3, GNG11, TPMT, IL18RAP, WEE1, CACNB1, CHD5, CASQ2, TBC1D8B, SLC27A2, CNGB1, TMEM192, CARM1, SACK1D, ALG3, METTL1, CDKN2C, EPB41L4B, CHEK1, NOP16, ZNF280C, RALB, MAP7D1, BMPR1B, PCDH1, SH3PXD2B, TCP11L2, PAPLN, CLSTN3, TPM3, CDH22, CDK14, FABP6, NOP14, TCF7L2, CDC25A, PLD6, NRXN3, FRAT1, CCDC186, ZNF141, POLR3D, APOE, FAP, ZFP36L2, ITGB1BP2, UNG, GAS7, SPOCK1, LGI2, NIBAN1, CAMK2N1, IGFBP7, RAD54B, DYNC1I1, RGS1, NGFR, ODC1, PTBP3, MAP3K20, THBS2, SULF1, TRIM69, CD163L1, SLC66A3, HCST, PODN, MATN2, ITK, FANCM, MROH7, GCGR, IL17RB, ARL6IP5, DHDDS, NME4, FADS3, RASGRP3, EPB41L1, EHMT2, POPDC3, FABP3, THY1, TEKT3, MAPT, KLRB1, CCNB1IP1, NRP1, PPA1, FBXO3, TPST1, MYL9, VARS1, CFH, RGCC, NOB1, ZFPM2, TLN2, MCM10, PRSS12, TCF3, CORO6, ACSL6, SARS2, GPR85, APLP1, TNFRSF14, PLCD4, EXO1, PAPSS2, WDR3, JADE3, PXDC1, MYO6, SLC15A3, SLC26A11, ASL, COL5A3, PPP4R4, ADGRB2, PLEKHA4, ACSF3, IMPDH2, ITGAX, CD5, MRE11, TRPS1, EMP1, GINS2, GZMK, ACHE, RNF144B, GMPS, SERPINB1, KRTAP15-1, TIMCC, SFXN5, DYRK4, RPL9, ZC4H2, ATP6V1B1, NPY, INSRR, PIWIL1, RGS2, SAMD9L, PDC, IRF8, TFAP4, SDC3, APOLD1, NOS1, GDPD5, TTC39A, LRRC8C, GABRQ, LRGUK, ALOX5AP, HSPB1, NRCAM, GIMAP5, C1orf50, THEMIS2, CYLD, VSTM2A, DKK2, PITHD1, DEPP1, MVK, HOXC8, ELMOD1, CCBE1, LRRCC1, BID, BTN3A3, CAB39L, CELF6, HOXD3, VAMP8, IL34, ABCA6, PRDM8, PRKACB, IL10RA, KATNAL1, CHGB, KIT, DPYD, SEMA3C, NOTCH4, CENPK, ANXA1, FCER1G, NEDD9, GRM5, POLQ, WNT2B, DYRK3, RCAN3, STMN2, ANO3, ADAMTS16, COL18A1, CSRNP1, SCML2, ALCAM, KIAA0319, GALNT13, TRIM55, SLC22A17, CCND2, SSPN, NDRG2, SYNE3, NPL, RGS17, TMEM123, PRKAG2, GFRA3, EPHA7, LPAR6, MAP3K12, SQSTM1, LGI3, UACA, ADAM28, CCNE1, TP63, SLC4A8, MED12L, SKAP2, ARAP2, KLF6, GLIPR1, PPP2R5B, TFEB, IL7R, OR4C3, NMI, FGF13, MEX3D, ATF3, C2CD2, CUBN, IFRD1, AHR, GPR34, YAP1, NCOA7, GRB10, HAVCR2, PREX2, SERPINA1, CYBRD1, FRMD3, TBXAS1, PTPRE, ECT2, NFIB, NNMT, IFIH1, GSDME, NEK11, RHOC, SCN1A, GLI3, MRPL4, ZNHIT6, BTBD3, UNC79, KCNJ9, SKP2, TRAP1, NBEAL1, SSUH2, DOCK9, VASH2, ABRAXAS1, ZNF57, L1CAM, CXXC5, PDGFD, GPR141, GUF1, INSM2, SYK, TSEN2, CCDC110, MYLK, ITGA8, KCNG3, SCRG1, ZFP36L1, ATP6V0D1, MTFR1L, SPATA6L, DRC9, KLHL13, SAMD12, CNR1, ZDHHC9, CMYA5, CAD, GABRB3, ETS1, NMRK1, SP140L, GSTK1, EPS15, CLU, CALCOCO2, ANTXR2, VAMP3, H2AJ, NRIP1, MOB3B, POLR1E, NEB, NECAB1, BAHCC1, LHX8, A2M, ALDOC, TEC, GRAP2, BACE2, FXN, HAS2, LEF1, RHBG, STX7, DLL3, CHST1, MICU2, PYGO1, CALB2, MCM3, PRKX, COL15A1, TAS2R4, ERAP2, MYO1C, ABCA12, TMC2, SGK2, TLR3, PYGM, STK17B, COQ10B, JHY, UBASH3B, CFAP70, ABRA, EDNRB, TKT, IFI27, CACNA1D, HINT1, GATA2, CSF1, UBC, SLC46A3, ENPP1, IL6ST, MBNL3, MCTP1, PRDM1, SPATA18, ACE, PTPRB, ITIH2, TEP1, INHBA, KNDC1, MTURN, ADAMTS2, TTLL7, MYO1F, ISCU, TLR1, DDX54, NTRK2, ZBTB46, SMIM14, GRN, PIK3R1, KLF4, ATP13A2, PLCG2, CSF1R, RUNX3, CCT4, ILF3, CXCL16, EPHB1, OSBPL3, NTF3, CCDC68, MERTK, ZMYND12, GLB1L2, MCAT, TMIE, ME3, PRRG1, CCN4, CD86, HSPA2, SLC7A7, ZNF121, PARVA, GATA6, TLR5, ZFYVE27, MVP, ADCY1, PAMR1, BDH2, IL18, APBB1IP, TOP1MT, SPTB, KCND2, HK1, TIAM1, PIPOX, CCPG1, EGFR, RAB31, UTRN, SRGN, PKHD1, PHF11, CFI, OLFML2B, PNMA6A, GIMAP7, CHMP1B, CTSH, SLAMF8, LYAR, CALM2, RNF152, SINHCAF, GPX8, PEF1, ERICH3, SNTG1, CPEB3, CRTAP, MYH11, CYBA, HLA-E, NONO, RASD1, RPP40, TYROBP, CRIP1, SLA, PARVG, WIPI2, BAGE3, SP140, H2BC14, HRH3, ZNF589, HLA-DPA1, ASPM, EPAS1, KLF11, TTLL6, SRM, LGR5, EPHA3, TRIP13, ASIC2, STING1, BHLHE41, NRG1, NRXN2, SERPINA5, LAMP1, REEP6, SLC16A1, E2F3, TPX2, IFI35, TET1, PNMT, CD274, BHLHE40, PLD3, TNFRSF1B, MED8, C1QTNF2, WDR49, MMS22L, MTHFD1, PLAAT3, ZNF74, SERPINB8, DPH5, TXK, CCT8, PLXNA4, ARHGAP15, KCNC2, FKBP7, CLIC2, TBC1D2, ITGB7, PTPN22, TIMP2, FAM50B, GPR174, DHX37, GNG2, IQGAP2, CCNL2, P4HA2, TPPP3, OSR2, CPNE7, PTDSS1, COL3A1, CCDC122, TMUB2, IL15, SCG2, APBA1, CKB, SYT3, NLRP5, TBX20, AVIL, GTSE1, INTS13, HSPG2, GADD45A, UTP14A, IDNK, CPXM1, CNN1, ZNF558, RRP1, PDCD1LG2, SYNGR2, PF4V1, GADD45B, DOC2A, SP110, ATP8A2, TLE1, ARSG, PDE1C, RUNDC3A, TACC3, PNMA5, MMP19, SLC25A23, PHTF1, SLC5A12, P2RX5, LRP10, DDIAS, HSPB8, IHO1, SELENOM, ITGA11, LTBP2, ARHGEF11, ATP6V1C1, GBP4, AGTR1, KLRD1, ADGRA1, LRRC39, CD68, TAS2R5, PLK3, EPS8, TMEM156, SOHLH2, SMR3B, PCSK1N, ENTREP3, PER3, TNFSF13B, TMEM47, GPR158, RNASEH2A, CRB1, PTPRD, SLC43A2, NXPH1, MAP3K8, SP100, H1-5, CAMK2A, LRRC55, FAM114A1, DHX33, SLFN12, CDC45, WDR12, SLCO1A2, RIPK1, SLC6A11, DMD, ICA1L, SYNPR, PAH, MAZ, NEURL1, AXL, CGNL1, FYB1, ATP2A3, PTPRM, PCSK2, KLHL11, RNF44, TWIST1, WDTC1, CASZ1, SLC4A10, TMEM234, TOB1, CABLES1, PHGDH, DECR2, CCL18, ZBTB8A, FGD5, PLCB2, SLC7A6, ITGB5, NLN, TMLHE, RPL14, CADPS2, TMEM108, ANKRD13B, ZNF616, TC2N, COL21A1, MED17, SQOR, ADGRA3, NECTIN3, MTSS1, LETM1, MAP1A, ICAM3, BLM, CLIC1, SLC6A15, LGALS1, TMEM176B, COBL, ABCC3, LMO3, DNASE1L3, SERINC1, CD14, NECTIN1, GLDC, LIFR, PCLAF, TCFL5, PTPN6, FAM111A, TMEM176A, RNF19B, HEPH, APOL2, SYCE1, PSMG1, RGS9, MAD2L1, NEIL3, TMEM97, PREP, SYT7, KLF2, MAOA, RBFOX1, UNC93B1, DDX10, CD226, TMEFF2, CREM, ZNF185, KRT19, TRIP10, OSTF1, PRPH, MYO1E, DPP6, TRIM22, ANO1, MYOF, CNNM1, BCL2, MDFIC, SNRPA, IRF1, ELF4, SERPINB9, RAB33A, FAM167A, EFS, EPDR1, BRINP3, ALDH1A1, FSIP1, PPP1R15A, CACNA1G, CTSZ, PRKCH, SPATA6, DUSP1, TIGD7, PLK1, MMP15, IGF2BP3, OAS3, ZEB1, ANKS1B, COPZ2, GSN, NDRG4, GPR183, SESN2, FAM76A, RDH13, TOM1L1, YARS2, GMFG, MSANTD2, GNG3, ANXA7, PIGV, RAMP3, ERCC6L, DPP10, NLRP14, BBS4, SHOX2, RPUSD4, RAB27B, MSTN, PAG1, PPCS, NAALADL2, MSN, H3C3, ERBB3, KCNN3, MC4R, CASP4, TF, DUS3L, ELAVL1, PLK2, ECE1, CORO2A, ID3, EDIL3, ITGA7, UTP25, ATP11C, NFATC2, DNAJC15, TAPBP, URB2, COL7A1, ERG, EPHB3, PTGDR, CCNB2, OPHN1, COL1A1, PBXIP1, PLAGL2, SLC16A14, CD84, FAM133A, NCKAP1L, HOXD9, SCUBE1, LMNA, ACSS3, ATP2B3, DOT1L, MEAF6, CPXM2, AAAS, FOS, RIOK3, WBP1L, DOC2B, SMARCD3, TPP1, TDRD9, MAP7, C1RL, YPEL2, CLEC1A, DGKG, YBX3, CCNJ, ART4, GNPTAB, SIPA1L2, PPP1R21, MND1, ADAMTS17, ZNF239, FBL, NR2F1, GABBR1, SCN11A, SRPX2, SNCAIP, CDRT4, KIAA0319L, BSDC1, RFT1, PCDHB7, MAPKAPK2, NGEF, TLR8, C1R, FASN, MBP, KDELR1, MSC, WNT5A, DAB2, DDIT3, ADAMTS12, DIAPH2, AIM2, SDF4, DPYS, GPNMB, TLCD3B, CNTN1, ITM2C, TACC1, ZNF491, GRAMD2B, IGSF9, GCH1, ZNF677, NT5DC3, ZNF124, ZCCHC12, VAMP1, STAT2, CRABP1, CROT, PCGF5, PKD1L1, HIPK3, PAK3, ERAP1, SLC12A6, CDYL2, PON2, MIER1, GALNT7, ARSF, BRINP2, SRD5A3, CRADD, OSBPL10, GLIPR1L2, ARPC1B, EXOSC5, PTGS1, BNIP3L, GPHN, TAFA1, CDH6, ADGRF5, FERMT1, DDX1, EFNB2, TRPC5, RAD51AP1, DUSP5, GBP1, MYH6, DKK3, ZCCHC24, KIF25, PAWR, ORAI2, HRH1, HBEGF, ZNF581, FANCB, GALNT5, LSP1, RSPH9, SNX11, PDE7B, SIGMAR1, INPP5B, IFI30, RLF, EBF1, ABLIM2, SLC18A2, RGS7, PHLDB1, SLC43A1, LAMA4, RREB1, PCTP, KHDRBS2, HLA-DQA2, EGFL6, SASH3, ITGAL, SLC30A3, BEND4, GOLIM4, CAPS2, CA10, XPO5, ARHGAP21, IGSF9B, CPNE5, LATS2, TNS1, CDKN2D, FMO3, DOCK1, GRHL1, KCNK3, CFAP43, DPP7, RNF182, DDX31, NCAN, SNPH, EEF2K, C20orf96, CYTH4, DUSP4, SLC37A1, RUNDC1, SAMD3, LASP1, PLEC, STK10, INPP1, TESK2, MPZ, APOL1, RND2, SOX10, ABCG2, LRRC47, VGLL3, DHCR7, MCM4, POLA2, SYBU, ZNF480, IFI27L2, TRNT1, NCF4, RFTN1, GALNT17, ANK3, PSAP, SAMD9, ZNF77, COCH, ABCA9, SLC5A7, TRIM9, ABCG1, CTNND2, KCNT2, FANCD2, LRRIQ1, PCSK1, CALCOCO1, SYNC, CACNB2, PHYHD1, APOD, RCOR2, SPARC, VRK2, KIRREL3, HOXB2, ADCY2, MAP1LC3A, FAM204A, PTPRC, PLXDC1, MYB, CCSER2, ENKUR, PZP, HAND1, LRIG1, AHCY, ATL3, MRPS27, MARS2, TMEM126A, LXN, PARP16, SASH1, GNPNAT1, MAPRE2, DUSP18, DPY19L3, NFKB2, PLEKHG4B, TUBB2A, GPR27, PLEKHO2, ARHGAP45, KCNJ6, FCHSD1, CENPI, PCSK5, DOCK3, TPI1, MDGA1, LRP3, SDC4, CD3E, ALOX5, ID1, LRRC36, KANK1, LMCD1, KLHL6, SLCO5A1, REEP5, H3C1, CPED1, CLEC3B, RFWD3, SMARCC1, LY86, PHLDB2, CD4, MPP2, PAXBP1, SLC35F2, TAX1BP1, RAVER2, IKZF2, IDUA, SPSB1, SGPL1, FBXO44, PDE3B, WDHD1, ZNF618, TNFSF15, AHNAK, NRIP3, AGPAT3, LGI4, IRAG2, ARGLU1, NSF, SLFN5, DSCAML1, FLVCR2, PLN, SERINC2, LIG4, SLC38A5, GUCA1A, CHAF1A, HCK, PRKCD, SLC37A2, LRRTM4, PPIF, BCAP29, ASAP3, AMHR2, DYNLT5, WDR89, MYC, SNX10, OSBPL1A, CRAT, VIT, C3AR1, PARD3B, PHACTR3, PHKA1, SFXN4, RASGEF1B, LMBRD1, CENPF, NOCT, TIMM8A, PAQR3, CLSTN1, CTSS, SYNGR3, GIMAP2, DCDC1, KIRREL1, PPIC, MTARC1, LRRK1, NUP210, LAYN, PIK3R5, CCDC88C, BDH1, TDRD5, ACAT1, HLA-F, SLC41A2, DMAP1, UBL3, RABEPK, DDX60, FGF12, PSD3, DOCK10, RIT1, TM6SF1, ICAM1, C1QA, MAFB, CDCA4, PCOLCE, NAF1, STK33, CCDC191, MFSD1, TEKT2, SERPINA3, SGCD, CCN1, DNAJA4, VRK1, ACSBG1, IFIT2, RETREG1, NR3C1, ELAVL4, KDM4C, EML1, PLSCR4, ADRB2, SLC5A6, CENPV, ZNF438, NETO2, TRPM4, GEMIN5, CSE1L, KLKB1, CXCL9, PRMT3, NLRC5, AEBP1, SPECC1, CPB2, PCDH7, WFDC1, PPIE, S100A10, SIAE, AMDHD1, KRABD2, ZNF365, KANK2, UBD, ALDH8A1, SEZ6L, MNDA, ELF1, CAP1, LIX1, ZNF684, ACADVL, KLF5, RNASE6, GNAL, KCNB2, LGALS3, KCNE4, ALDH1A3, CNTNAP1, VWCE, CELF2, IL32, MAGEC2, IFITM1, NT5C1A, GPX3, MYO5A, HEY1, TGFBI, DEF6, MT1B, PDLIM5, ATP6V1B2, CLEC4E, C6orf89, TAS2R8, TGFBR2, CDKN1A, JAG1, NFXL1
Column: 1755-8794-4-35-S3.XLS-St_4-_vs_4_Expression-Unnamed_2

Paper: PMC3096898 (part 1 of 2)
